Paper: PMC7718028
Gene lists read by software from the paper's tables and supplementary files (Rummagene). Names were converted to human gene symbols, whatever the organism studied; row order is not kept.

Column: Table_4.xlsx-Table_S2-Table_S4_Detailed_gene_list_of_seven_clusters_of_metagenes
Caption: types of inflammation and immune functions. Detailed information of these metagenes is shown in **Table S4**  Click here for additional data file
Genes (21): AIF1 C1QA C1QB CCR1 CD163 DOCK2 FCER1G HCK IFI30 ITGB2 LAIR1 LAPTM5 LST1 MNDA MS4A4A MS4A6A RNASE6 SLC7A7 SLCO2B1 TFEC TYROBP

Column: Table_4.xlsx-Table_S2-Unnamed_1
Caption: types of inflammation and immune functions. Detailed information of these metagenes is shown in **Table S4**  Click here for additional data file
Genes (9): IGDCC3 IGSF1 IGSF11 IGSF21 IGSF22 IGSF5 IGSF6 IGSF8 ISLR2

Column: Table_4.xlsx-Table_S2-Unnamed_2
Caption: types of inflammation and immune functions. Detailed information of these metagenes is shown in **Table S4**  Click here for additional data file
Genes (9): IFI44 IFI44L IFIT1 IFIT3 MX1 OAS1 OAS2 OAS3 RSAD2

Column: Table_4.xlsx-Table_S2-Unnamed_3
Caption: types of inflammation and immune functions. Detailed information of these metagenes is shown in **Table S4**  Click here for additional data file
Genes (31): ARHGAP15 CCL5 CCR2 CCR7 CD2 CD3D CD48 CD53 CORO1A CSF2RB FGL2 GMFG GZMA GZMK HCLS1 IL10RA IL2RG IL7R INPP5D IRF8 KLRK1 LCK PIK3CD RAC2 SAMSN1 SELL SELPLG SH2D1A SLA SLAMF1 STAT4

Column: Table_4.xlsx-Table_S2-Unnamed_4
Caption: types of inflammation and immune functions. Detailed information of these metagenes is shown in **Table S4**  Click here for additional data file
Genes (7): HFE HLA-A HLA-B HLA-C HLA-E HLA-F HLA-G

Column: Table_4.xlsx-Table_S2-Unnamed_5
Caption: types of inflammation and immune functions. Detailed information of these metagenes is shown in **Table S4**  Click here for additional data file
Genes (17): CD74 HLA-DMA HLA-DMB HLA-DOA HLA-DOB HLA-DPA1 HLA-DPB1 HLA-DQA1 HLA-DQA2 HLA-DQB1 HLA-DQB2 HLA-DRA HLA-DRB1 HLA-DRB3 HLA-DRB4 HLA-DRB5 PTPRC

Column: Table_4.xlsx-Table_S2-Unnamed_6
Caption: types of inflammation and immune functions. Detailed information of these metagenes is shown in **Table S4**  Click here for additional data file
Genes (6): CXCL10 CXCL11 CXCL9 GBP1 STAT1 TAP1

Column: Table_3.docx-0-Table_S3_Detailed_R_and_p-value_of_correlation_between_PD-1_and_other_checkpoint_members_1; Table_3.docx-0-Table_S3_Detailed_R_and_p-value_of_correlation_between_PD-1_and_other_checkpoint_members_6
Caption: R and p-values of correlations between PD-1 and other checkpoint members are listed in **Tables S3**  Click here for additional data file
Genes (10): BTLA CD27 CD274 CD40 CD48 CTLA4 ICOS IDO1 LAG3 PDCD1LG2
